Paper: PMC7198491 (part 1 of 3)
Source: Rummagene, which extracts columns of genes from supplementary tables. Genes are given as human symbols even where the study used another organism, and not in the table's order.

Column: 41598_2020_64311_MOESM2_ESM.xlsx-F99_P0-target_id
Caption: differentially expressed in cells at each passage between the two growth conditions (Supplementary Table **S1**)  Supplementary information2
Genes (505): CD9 SIPA1L2 PMEPA1 MDK TNIK CMIP PRRX1 KSR1 PAPSS2 ABHD17C DHRS7 CHD3 SSBP4 ZNF581 LPCAT1 CALHM2 PLAT CRLF1 TPM4 IL6ST FKBP7 ANK3 PKD2 MBNL2 CHI3L1 PODN CYB5R3 S100A11 HDAC1 GDF11 PRNP TEAD2 DBN1 MRC2 STMN3 TAGLN2 SOCS2 TMEM200A CFB STC2 LAMC2 DIRAS3 FNDC3A ADAM12 TCIRG1 MFAP5 LAPTM4B KCTD15 FLI1 ITGB1 LPCAT4 PPP1R18 CHMP1B C1RL SELENBP1 CADPS2 ESM1 EFHD2 C1orf54 GAB2 DKK1 NCOA7 ITGA2 ID4 KRT18 SLFN5 FOXP4 HHIP TMEM119 SH3BP1 ELK3 COL1A2 PDE8A PLEKHA4 RASSF8 PARP14 SPEG ODAPH KISS1 LPCAT2 CYBC1 AKR1C1 TOP6BL CTSB HYCC1 EFS PTPRG ID1 MAOB TIMP1 IER2 TFPI2 CTSC IFITM1 L3HYPDH TRIM21 LIF IGFBP6 SLC4A7 ANPEP MFGE8 SLC1A5 MXRA8 SPON1 TSPAN11 ZHX2 CD55 RARG SH3BGRL3 SOCS6 XYLT1 SEMA3F CD99 TLR4 KCNE4 CDC42EP4 COL17A1 CCDC71L SLC9B2 IGFBP4 CTTNBP2NL EML1 FZD1 RASA3 SAMD14 PLAU VRK2 MALL STIM2 TMSB10 THSD4 FBN1 CBX6 BIN1 IL11 MIDN EXTL2 C21orf91 MAP4K4 CHGB CAPG CCL2 VANGL2 CYP24A1 S100A6 TGFB3 TRO ABCC4 MARCKSL1 TGFB1I1 SRPK1 WWTR1 C1R CDK17 SESN3 NBL1 EHD2 RARRES1 COL3A1 JUP LIMD2 NUMBL SGCB NIBAN2 JAG1 UHRF2 CDH11 MSN RNASE4 TBC1D19 ANTXR1 IL18BP ANTXR2 NREP OSMR UBASH3B CST6 CACNA1A FABP4 MFAP4 PLAUR ZCCHC24 CYB561 ATP11C GBP2 TMEM176A IFI16 FHL1 MATN2 NLRP1 PHLDA2 LPAR1 MYD88 TMSB4X ID3 RNF145 BCL3 CLMP RHOJ LMO4 STING1 LYPD1 HBEGF BOC TAGLN3 DZIP1 AGPAT2 SKI TMEM35B SPTBN2 PITPNC1 SOX4 FKBP11 ARSI TUBB6 PLK2 MFAP2 TTYH3 C1S PRDX1 NBPF14 MMP2 CLIP2 MYADM UST ARHGAP31 MGAT5 FLNA ITGA9 TNFSF10 NCS1 PLSCR1 NUP160 SCARF2 SCARA3 ARG2 CADM3 PLA2R1 IL13RA2 MMP17 MMP14 STC1 SLC2A3 RBPMS SCG2 SERTAD4 TPM2 MAFG ZNF503 SBNO2 PGRMC1 GRP NTM AGRN SNAPC2 TLCD3A SESTD1 COL5A1 ITGA5 KIAA0040 MEIS3 THBS2 EBF4 IER3 SECTM1 IFNGR2 ZFP36 ATE1 TLE3 NYNRIN UCHL1 SLC16A2 SMAD6 PDE5A CD68 ACKR1 TSPAN5 NRGN PTGER2 VCAN SELE SMO LRRC32 TRIM5 ID2 ST3GAL1 FZD7 PPP6R1 IKZF4 VIM HTR1D LOXL2 ABL1 TMEM59L SRPX ARHGAP22 FMNL2 ENAH MVP RTN4 CRIP2 LRRC61 DSTN PFKFB3 SH3PXD2A PPP1R3C SMIM3 KCNMA1 NDNF GPX8 ARHGEF3 SH3GL1 PNP PTGS2 B4GALT1 PTHLH LAMA4 PDIA4 MBOAT7 MAGED4 DTNB STK38L AKR1B10 FXYD5 BAZ1A EDNRA MLLT11 APOL4 GALNT14 PDGFD KIAA0930 PLS3 PLEKHO1 CEMIP ALX4 DTX3L NOX5 R3HDM4 PTGES MMP16 THY1 EHD3 MT1F EHBP1 MAP4K5 SLC30A1 GPR161 LRRC8A SLC6A6 TAGLN LHFPL2 KITLG LRP12 FERMT1 DPYSL3 COL1A1 FSCN1 BRINP1 ZNF217 AKT1S1 CPA4 IL17RD RIN1 SERPINE1 SLC41A2 COL6A2 RCN1 PYGL TUSC3 FSTL3 NLGN2 LTBP2 CDH13 GPX7 ADIRF MAN2A1 TBC1D16 SLC75A1 TGIF1 KCNMB4 SERPINE2 RGMB BTBD19 EGFL7 DEPP1 PML KAZALD1 CASP4 CALU FAM89B ISG20 MEX3A MAML2 ME1 BGN DCBLD2 PGD STAT6 TUBB3 BTN3A2 ECM1 RUNX1 MAPRE2 WNT5A BTN3A3 MAGED4B CSGALNACT1 ITPRIPL2 CEBPB SVIL CBLB BAMBI TGFB1 GRAMD1A C19orf33 DISP1 NDRG1 GLIPR1 PHLDB2 ZNF579 ATP11A THBS3 EXT1 ALDH3A1 RGS2 AK5 NR3C1 TBCA CDC42EP1 EGFL6 PXDN EMP1 CTHRC1 EEIG1 AMPD2 LXN ATP9A SDC3 VASN CD276 PTP4A1 TAC1 EFNB1 CD44 JUNB AEBP1 S100A10 TNFRSF21 PDLIM7 S100A16 CPXM1 DSP PKNOX2 PANX1 GATA2 SH3BP2 SNAI2 NAB2 SYNPO LAYN C12orf75 CHPF2 SERPINH1 CCDC80 SRC CNRIP1 ANKRD50 SHISA5 NOTCH2 SMARCA1 TNFAIP8 GPCPD1 NRP2 TMTC2 NMI ENG FRMD4A GALNT1 GPC3 TOR4A TUBA1A SSC5D RAP1B PRPS2 PDGFRA TNFRSF11B KCTD12 MDFI PLEKHG1 PROS1 UBA6 CTXN1 BTG1 GAS1 GNG2 IRF2 TPBG CHST11 CCDC6 SLC7A5 DHRSX GNG12 SOCS3 NAMPT AHI1

Column: 41598_2020_64311_MOESM2_ESM.xlsx-F99_P1-target_id
Caption: differentially expressed in cells at each passage between the two growth conditions (Supplementary Table **S1**)  Supplementary information2
Genes (351): GDF11 SLC6A9 PDE3A STING1 TMEM119 CEBPB FLI1 SESN3 PLEKHG1 IFI16 CBX6 SH3GL1 TPBG PLS3 MDFI TFPI2 FST PPP1R18 NLGN2 PLAUR MLLT11 C12orf75 LPCAT2 TSPAN11 TGIF1 PLCB4 GRP SERTAD4 MVP ADCY7 ALPK2 PODN CEMIP ATE1 NBL1 GPX8 FAM89B MEIS3 KLC2 KDM6B S100A6 ARG2 EHBP1L1 MMP14 COL3A1 DOCK10 TGFB3 ZCCHC24 SLC7A5 CCDC71L ALDH3A2 TNFAIP8 PPP1R3C ENAH TFEB ID1 WWTR1 UCHL1 THBS3 ENTPD7 MAGED4B EEIG1 NUMBL LIMD2 SIPA1L2 ZNF521 ABCC4 SOCS5 DNER FXYD5 IL11 ATP11A RAP1B CHST11 RUBCN PLXNA3 SMIM3 PRRX1 MARCKS TGFB1 KCTD15 ARHGAP22 PDGFRA BMP6 DOCK4 MIDN MAP1B TMEM59L CUL4B PRDX1 BRINP1 NOX5 SAMD11 SPEG C1RL ANTXR1 MFAP4 SBNO2 ID2 ACSL4 RASSF8 PLEKHO1 MXRA8 FAM168A CMKLR2 LMO4 GPC3 FZD7 NEK7 BCL3 SLC44A1 MT1F SLFN5 PDE5A LRRC8A H2AC6 PXDN EHD2 ECE1 SECTM1 LRP4 PAX1 AGPAT2 MAFG SOCS6 FOXP4 BMERB1 CTXN1 C1QTNF1 RFTN2 CBLB TINAGL1 FRMD4A EFS SESTD1 BTBD19 ME1 LARP6 DENND2B ADAMTS1 EXTL2 LAYN DHRS7 SCAMP1 SOX21 ARHGAP31 NBPF9 TGFB1I1 NAB1 ROBO1 GLIPR1 NR3C1 ERCC5 UGDH ADGRL1 GATA2 SEMA3F CPXM1 SMAD6 TNIK CDH13 EFNB1 PTPRS TNS1 RARG LAPTM4B HTR1D NRP2 OSMR BOC NLRP1 FGFRL1 ANPEP CHD3 EREG NCOA7 KRT8 TNFRSF21 PTGER2 IL6ST SYT12 C11orf96 EDIL3 SLC75A1 ATP11C SHISA5 RTN4 CALHM2 CD68 CST6 JCAD TMEM54 CD44 CPA4 THSD4 FABP4 MAGED4 ENG GAS1 KRT18 CPZ CPEB2 IER5L INPPL1 ITGA5 COL1A1 MAML2 SELENBP1 KIAA0930 CNRIP1 RNASEH1 CMIP COL6A2 IGFBP3 THY1 S100A11 ARSI GNG12 SSC5D PYGL ECM1 GPR176 SNAI2 C1R CDH11 THBS2 LPAR1 RGMB GRAMD1B SRPX LYPD1 SLC2A3 RAB3B RHOJ ABCA1 PKNOX2 ALDH3A1 FOXP1 SUSD1 TLE3 C1orf54 MAFK IL4R B4GALT5 HGF CRIP2 NAB2 CLIP3 CLSTN3 PGRMC1 CSGALNACT1 MBNL2 TNFSF10 CYB561 C21orf91 LAMA4 KITLG AMPD2 GNG2 CLMP WDR44 SCG2 IGFBP4 CLIC4 PTHLH MMP16 AKR1B10 MMP2 EHD3 SLC1A5 NDRG1 MUC1 IGFBP6 SLC30A1 ZHX2 TLR4 MRC2 PPP3CA HHIP RNF145 SLC6A6 NBPF14 HYCC1 FAM107B LXN IFITM1 ADAM12 PPP6R1 ESM1 CORO2B PNP MFGE8 TAGLN3 ZMIZ1 CCDC6 TIMP1 FN1 PLA2R1 CCL2 CHMP1B ITPRIP PDGFD SAMD14 PTGES DSP RUNX1 VPS37A PGD DSTN MEDAG RASA3 ALX4 SPON1 CRABP2 CDK17 HDAC5 STX2 EDNRA DNM1 ZNF581 DIRAS3 GBP2 LRP12 RGS4 FMNL2 TMEM200A PRNP PHLDB2 ZEB1 MBOAT7 AEBP1 NDEL1 SLC30A7 DNAJB4 UST ANTXR2 IDS PLEKHA4 XYLT1 DZIP1 JUP MFAP5 NOTCH2 ITPRIPL2 GALNT14 VIM TAC1 RBPMS SCARA3 MATN2 ELK3

Column: 41598_2020_64311_MOESM2_ESM.xlsx-F99_P2-target_id
Caption: differentially expressed in cells at each passage between the two growth conditions (Supplementary Table **S1**)  Supplementary information2
Genes (268): PGRMC1 CBLB CNRIP1 PPP3CA BMP2 HMGA1 GPCPD1 ADAM23 TENT5A GRAMD2B SLC6A6 ZEB2 NBPF14 HYCC1 ARHGAP26 SHISA5 FHL1 PRRX1 EFNB1 GBP2 DIRAS3 ARHGAP22 USP11 MORC4 SLC16A4 SMAD9 SOX21 ESM1 DZIP1 ID4 HHIP SERPINE2 TNFAIP8 MAP1A EHBP1 RHOJ EHD3 ROBO1 PTPRZ1 SPRED1 CDO1 SLC9B2 GRAMD1B SELE TAGLN3 THSD4 RARG CDK19 APOBEC3G ALX4 DNER PTGES SOCS6 SCG2 CAPG SRPX ANKIB1 SESTD1 ARHGAP24 CRABP2 FLI1 CHST11 ST3GAL1 ZEB1 FXYD5 NOX5 STING1 DSTN FAM20A CCDC91 FAM107B SPEG FAIM2 SMAD7 IL6ST PTHLH ADGRB2 CD68 PLS3 DSP CASK SOCS5 KRT19 MBNL2 ZMIZ1 FOXP1 TIMP1 PLEKHA4 PODN CLCN3 CYB561 EPHA4 HTR1D SIPA1L2 AHRR ZFC3H1 CNTN3 ALDH3A2 LPAR1 TFEB VEPH1 EHBP1L1 NRP1 GATA2 MEDAG WWTR1 NLRP1 TLR4 C6orf62 AMD1 TCEAL7 TNFSF10 GPR176 FOXP4 SCN9A RBPMS BOC FYN MAOB ADIRF IGFBP6 STX1A SLC30A7 KRT18 LMO4 TMEM200A DNM1 THBS3 C1orf54 TPBG JCAD PRNP TFPI STC1 ADGRF1 EREG LAMA4 SEMA3F TMSB4X FMOD VMO1 RHBDD1 MTCL1 AKR1B10 STOM PDGFRA FNDC3A SHC3 SPON1 CA5B CD44 EEIG1 NR3C1 ENOX1 FLNC ANTXR2 FRMD4B VRK2 ETV1 BTN2A1 H2AC6 DDR2 PDE5A PDGFD PLAUR SLFN5 MAN2A1 FBXL17 KITLG FABP4 PLA2R1 CLMP TRIM8 EXTL2 AMIGO2 MARCKS BIN1 CALHM2 ABCA1 CHRNA7 NES LPCAT2 ACSL4 ABCC4 KRT8 CCDC71L RNF145 PLCB4 CAB39L BMP4 ARHGAP31 BCL3 DOCK7 CST6 KIF7 CREM ATP11C PXK SLC44A1 PLEKHO1 NFKBIZ GRP BRINP1 ECM1 DOCK4 SVIL SERTAD4 IFI16 NEK7 HIP1 TNIK CCNL1 CDK17 MEF2A ZCCHC24 TUSC3 SECTM1 HGF CDH11 HSPA13 SAMD11 PKD2 TGIF1 CORO2B MLLT11 BMERB1 DHRS7 WDR44 SAMD3 COL6A3 ADORA1 SELENBP1 SMAGP RGMB PRKACB LYPD1 UHRF2 CDH13 RASSF8 PDE7B NRIP3 ENG MBOAT7 SLC4A7 FEZ2 SMAD6 NCOA7 MALL TSPYL2 CPEB2 THY1 TBC1D23 ATP9A CD55 NRP2 PPP1R12A GNG12 GAB2 TAC1 SAMD14 ARSI RASA3 FRMD4A CDC42EP3 ITGA2 RCAN2 TSPAN11 MAML2

Column: 41598_2020_64311_MOESM2_ESM.xlsx-F99_P3-target_id
Caption: differentially expressed in cells at each passage between the two growth conditions (Supplementary Table **S1**)  Supplementary information2
Genes (246): FABP4 LYPD1 CREM MMP2 SERPINE2 MDFI TNS1 CTBP2 STX1A QPCT SPRED3 TFPI JAG1 EHBP1L1 HTR1D CPZ LPAR1 CCDC71L FAM107B IGFBP3 TMEM59L CTSB TIMP1 PTTG1IP TAC1 SOCS6 PPP3CA DGKZ BTG1 APCDD1L RBPMS BOC HMGA1 TGFB1 SAMD3 EHD3 AXL TMEM200A TLR4 RUNX1 SHC3 FKBP14 ABCA1 DSP PLAT NRP1 ALX4 BMP4 TSPYL2 ATXN1 KAZALD1 LAMA4 PLA2R1 CST6 ALPK2 CLCF1 MEDAG RARG LMO4 ERCC5 EXT1 WWTR1 STRA6 ZCCHC24 MMP14 ANOS1 THY1 ITGA5 JCAD ADCY7 PLEKHA4 CORO2B BTBD19 NLRP1 CTHRC1 MXRA8 PRRX1 KITLG ID1 TRO SDC3 VEGFA IFNGR2 PLCB4 ROBO1 ABR TAGLN3 DLG4 SELE COL1A1 PDGFRA EDIL3 ARHGAP22 FXYD5 FAM20A FST HHIP NRIP3 BCL3 RCN3 IL11 THSD4 DIRAS3 NAB2 JUNB RNF112 CDC42EP3 ANTXR2 FAM174B PTHLH TENT5A CHST11 STING1 LACC1 BMP2 VEPH1 DOCK4 CALHM2 CEP170 ADIRF DDR2 PDGFD HK2 ARHGAP26 ENG LPCAT2 CRIP2 CLMP BIN1 FKBP11 THBS2 PTPRZ1 TNFAIP8 CDH13 AUTS2 PLAUR PODN ESM1 TNFRSF11B FOXP1 LTBP2 COL18A1 ADGRB2 PDE5A NOX5 AKR1B10 ARSI ABCC4 CRABP2 SIX2 SPON1 ETV1 AHI1 GATA2 CD68 MRC2 EHBP1 MBOAT7 TBC1D16 SAMD14 ADORA1 ADAMTS6 MAML2 SSBP3 PGRMC1 CYB561 ITGA11 ABCA2 RGS3 RCAN2 NALF1 BRINP1 FIBCD1 IGFBP6 CD44 ADAMTS3 GPX8 TNIK KRT18 FGFRL1 SYNJ2 KRT8 HGF RAB3B ACSL4 VASN TARS3 NLGN2 USP46 GRIK2 RHOJ ANKRD11 PXK IDS CD9 BTN2A1 COMP ECM1 CDH11 NFKBIZ KIAA0930 ADGRF1 PLEKHO1 NDEL1 IER2 EXTL2 MEX3C PRSS3 EREG SCN9A EFNB1 DOCK10 MBNL2 TFEB SOX21 SMIM3 NAB1 MIER2 CCNL1 MARCKS FOXP4 GAB2 C1orf54 SSC5D MAP1A BMERB1 TPBG GRAMD1B LBH SIPA1L2 GRP PRNP GLIPR1 STC1 BRSK1 RASA3 NR3C1 SCG2 ST3GAL1 TGFB3 AMOTL1 DPP4 KRT19 TMEM54 ADAM23 ENOX1

Column: 41598_2020_64311_MOESM2_ESM.xlsx-F99_P4-target_id
Caption: differentially expressed in cells at each passage between the two growth conditions (Supplementary Table **S1**)  Supplementary information2
Genes (32): THY1 DCBLD1 ZMIZ1 HMCN1 PMP22 MAGI1 CDH13 NFKBIZ LYPD1 FOXC2 SIX2 MFAP4 ZCCHC24 PRSS3 MDFI ITGA11 EDIL3 MRC2 JCAD PODN MMP2 ARPC1B KAZALD1 TIMP1 PXK CRIP2 STRA6 LPCAT2 NME3 NR3C1 ENG ADAM23

Column: 41598_2020_64311_MOESM2_ESM.xlsx-M5_P0-target_id
Caption: differentially expressed in cells at each passage between the two growth conditions (Supplementary Table **S1**)  Supplementary information2
Genes (531): ETFDH ZNF106 SCD COL4A6 DBNDD1 HEG1 ARHGEF6 ACY1 UQCRFS1 PPP1R7 CKS1B ATP5ME NDUFS7 FGFR4 SLC25A5 RDH10 RPS6KA2 ARPIN-AP3S2 FRMPD1 ATP5MC1 FRY PLAAT3 HSPA4L TUB HPS5 RAPGEF3 PRUNE2 ABLIM1 FNDC4 MRS2 NRXN3 AHCYL1 ALPL PSTPIP2 TMEM192 MIPEP TEF DCXR COL8A2 AIFM1 MICAL2 COLGALT2 ICAM1 CHKA SMC2 TMEM11 HYAL1 PARD6A TDRP PRADC1 SLC46A1 MPC1 PIGH RIPOR2 DARS2 ITGBL1 ACBD7 SLC4A11 SRM PBXIP1 MXRA7 RHOB GDPD5 PDZRN4 TBC1D12 SDHD PPARA ATP5F1B MRPL34 COX5A CCDC24 COQ9 ATP5MK SFRP1 CYCS ARHGEF26 NINJ1 GJA1 TMEM129 ISOC1 NEU1 STXBP2 ZNF789 MYO1C METAP2 C14orf132 DOCK5 COX7A1 TTF2 SPOCK2 OLFML1 DLAT COX7B DENND1B WNT8B CPT2 SUCO CD83 FAHD2B SORT1 PBK BHLHE41 FOXO3 ENPP5 UQCR11 HSD17B14 CEND1 ADRB2 APOE SLC26A4 TMEM45B WNK2 MREG ECSIT DNAAF9 NDUFAF4 MT-CO2 NDUFA8 CPT1A FAP NDUFA6 SLC25A10 APOO EDN3 IRAK1 NUDT3 NNT ADCY2 MTRES1 SMPD1 XAGE2 CDC42EP2 PTPRJ MFN2 CHCHD10 SERINC2 COX6C HERPUD1 PPARGC1B PLEKHA1 TRNP1 ARRB1 ATP5PF RP2 PLA2G4C SLC25A4 RDH13 PROSER2 DNAH8 PPIP5K1 BEX2 CNN3 TAFA5 CBX7 RABGAP1L ATP5PD CYTL1 CLUH RAP1GAP GOLT1A PRKCZ ORAI3 SHPK C1orf21 ISOC2 CHRNB1 FAR2 TMEM160 HIPK1 ARHGEF9 ATP5PO ATP5MC3 NFKBIA ANKRD9 DDT EGLN3 VSIR CPVL CIMAP3 ENTREP1 HIRIP3 SCAPER MRPL41 ACADM ABAT DENND2D PTPRO SNX30 BDH1 AP3M2 DHRS11 FOCAD GAS2L3 LRR1 MTSS2 AKAP13 PHF7 SIRT5 KPNA2 BCAT2 ACSS2 NCAPG2 MAN2A2 BDKRB2 SUCLG1 CYGB SLC29A1 INPP4B COX5B SORL1 PPP1R3E SDHB FAM110C SAA1 TMEM139 EHHADH NMNAT3 MAP3K5 GNPDA1 PCCB MORN4 VAMP1 DDB1 NUPR1 LIX1 MEGF9 CA14 NDUFA10 PPP1R3G ACADS PDHA1 GLDC CYC1 MT-ND4L SLC9A7 NPNT LYSET APLN UVRAG HOMER1 RORA ANKRD46 NPBWR1 SBDS FLCN NDUFS3 DNAJC12 EPHX2 LDLRAP1 EPB41L1 SUSD2 SLC19A1 EXOSC10 CISD1 ATP5PB EPM2A TMEM204 UNC13B PLCG2 ANAPC16 ACAT1 TJP2 LLGL2 MYO7A PRKCD NECAB1 FN3K PRICKLE1 DERA GGH EHD4 GBGT1 GPNMB CYFIP2 ALDH6A1 MCCC1 AOX1 EPDR1 ATP5F1A DDIT4 DUSP3 STK32B PDLIM1 TNNT2 ALDOC FAM169A NDRG2 TOMM40L MTUS1 UQCRHL MAL MYMK GGT7 HADH SCNN1A NCKIPSD IVD LARS2 TMPRSS3 MID1 SLC16A12 ACSL1 ACYP2 C2orf72 SIRT2 MAN1C1 NR3C2 NDUFC1 TCN2 ARVCF SLCO4A1 UQCRC1 UNC13C MTOR CCNP ATP5F1D SLC25A23 DDI2 NATD1 TCHP CCDC141 VEGFB OSBP2 TMEM268 TFRC TXNDC11 FH MRPS25 TMX2 ALDH4A1 ABI3BP COXFA4 PNMA3 PPP1R13L KATNAL2 FGFR2 MCRIP2 WDFY2 GSTZ1 TM4SF4 ACADSB STARD13 ADGRA3 GALT PTGDS OR51E2 PTK2B RNF150 MAN1A1 ANGPTL7 PHYH TTC39B LRATD2 HIBADH ESRRA ERMAP NDUFA1 SVIP OLFML2A RELL2 MT-ND6 PER1 ATP5MG GHITM SLC46A3 AMT UCP2 TPD52L1 NDUFB5 CALCOCO2 ADCY9 EIF3K TMOD1 MGARP HAAO MBD3 MAMDC2 SMS NEBL HSPA2 ZNF385A METRN PRKCA TSC22D3 SHMT1 OSBPL3 MYOC GCSH VWA8 SFXN4 CKB COQ10A SLC26A2 FBLN7 PCBD2 NDUFA5 ATP6V0E2 CNTN1 C2CD2L PLD6 ECI1 HDDC3 GK5 LMBRD2 RGS9 KDR IGFBP2 IDH2 SMAP2 HCCS MPP1 SOWAHA EBP SKP2 HS1BP3 KIAA1671 B3GNT2 AFG3L2 HPCAL4 FRMD3 TMEM106C RGS7BP COX6A1 COA6 CCDC126 CARF KCNK1 LSP1 HMGCL NDUFB9 OPN3 C17orf58 OLFML3 LYNX1 MT-ATP6 MRPL15 NUDT14 F13A1 TXNDC16 IQGAP2 MKI67 MAP3K6 GALNT11 REPS2 COX6B1 UQCR10 CYP2U1 NICN1 HAGHL GHR FAM162A CREG1 UQCRH DHTKD1 NMNAT1 ENPP1 SCARB1 PRR5 GOT1 FOXRED2 SLC25A1 COX7A2 ATPAF1 UQCRC2 OGDHL TUFT1 CPNE2 TMEM178A MGME1 MGLL WDTC1 PGP VAV3 APOD GGA2 C3 CXCL14 IGF2 NDUFV1 ARPIN THBS4 CGNL1 CAT BUB1B SBF2 FNDC5 SNED1 TNNC1 COMTD1 ETFB SLC22A5 KGD4 FAM181B CDKN2C DGLUCY TMT1A CA3 PDZD2 RAB11FIP4 TSPAN6 COX4I1 FKBP5 CKS2 CLDN11 CLSTN2 RETREG1 DAAM2 MEX3D LACTB IDH3A NDUFB2 CGN GPD1L AKAP1 SYTL4 LGALSL ASRGL1 C22orf39 SLC23A2 PLCE1 KIF23 AJAP1 CRIM1 RASSF2 IQSEC3 ATXN10 CLDN10 TIMM21 RAB6B KCNAB2 HAGH

Column: 41598_2020_64311_MOESM2_ESM.xlsx-M5_P1-target_id
Caption: differentially expressed in cells at each passage between the two growth conditions (Supplementary Table **S1**)  Supplementary information2
Genes (417): DNAAF9 HYAL1 DDT APLN ITGB4 ANGPTL7 COQ9 DARS2 UNC13B OGDHL METAP2 SVIP SERINC2 COX5B PPARGC1B ACSL1 BUB1B EBP CA14 DAAM2 CIMAP3 GOLGA7 CYCS COMTD1 ENSA PLD6 IDH3A NUPR1 LIX1 TEAD4 CADM1 DHRS13 FEN1 XAGE2 CNN3 PIGH ARHGEF9 FOXRED2 ENPP5 FKBP5 ARHGAP40 NDUFA9 TOMM40L EIF3K SUCLG1 FAM110C ADRB2 DENND2D MMAB GOT1 MRPL41 FLCN SLC25A4 LDLRAD3 SLC4A4 DCXR FNDC4 ZBTB16 SREBF1 COL8A2 LHFPL6 MRPS25 PPP1R3E HMGCL MEX3D NDUFA1 RGS9 SDHD UQCR10 ENPP1 LSR PPFIBP2 SHPK DMKN TMEM106C CPVL TTF2 NALCN OR51E2 NDUFV1 PLA2G4C ACADM RUNX1T1 CHST15 KIAA1671 NDUFA5 TMOD1 MCM4 SUCO MLH1 RAP1GAP KNSTRN WWC1 TJP2 C3 ATP5PO COX7B CYTL1 UCP2 ZNF106 ANLN MAN1C1 NDUFAF5 SMDT1 PELI1 PRKCD CMSS1 ANKRD1 FBLN7 IQGAP2 MCCC1 IDH3B OSBPL3 CLN6 FAM169A SNX30 NPNT NDUFB2 ITGB5 TXNDC11 ATP5F1A PIK3R3 SCNN1A SRM CPT2 EXOSC10 DBNDD1 NUDT14 TNFRSF10C ACADS TCN2 NUAK2 TMT1A PSTPIP2 HIPK1 MPC1 ECI1 ACBD7 AFG3L2 OPLAH VSIR FJX1 SPOCK2 CPNE2 SMAP2 KIAA1549 APOD BEX2 FAHD2B NR3C2 GLDC ATP5MC3 LACTB PDHA1 IDH2 KATNAL2 HAGHL TFDP1 CRIM1 COX6A1 GHITM AK4 CD83 COX6B1 MRPL15 MCRIP2 SLC18A2 IFIT2 TMEM11 SLC4A11 EGLN3 SFXN4 ACSS2 OLFML3 MYOC SLC16A12 PRADC1 IGF2 HDDC3 CALCOCO2 FAR2 NEU1 NDUFB5 SGPL1 PPT1 APOE BOLA3 GPNMB WNT8B TMEM178A DHTKD1 TEF CYC1 TNNC1 POLA2 GUSB PLCE1 AMT PPP1R7 CACNB4 SLC26A2 FAM3C TSNARE1 SMPDL3B ABCB7 EPHX2 LYSET MRPL12 KAZN NCAPG2 LSS HSPA4L ADSS1 CEND1 CHRNB1 COQ10A MICAL2 HAAO ATP5MC1 RORA PARP1 ANKRD9 ASF1B COX6C CLDN10 HADH LARS2 FN3K SCD TMEM44 FAP SLC25A13 CCDC141 PTPN18 WDFY2 VAMP8 CDK2 OPN3 PDZRN4 PPIP5K1 UNC13C TIMM21 ORC6 TCHP GSTZ1 RHOBTB3 DERA RELL2 COL8A1 ATP13A2 CHST7 LIG1 CDC6 COX7A1 HOMER1 ULK3 TMEM160 REC8 NDUFA8 SLC25A1 ATXN10 NDUFA10 ADCY2 ATP5ME TMEM268 CKS2 TYMS MKI67 EPS8L2 MCM5 TXNRD2 SOWAHA ATP5PB TSC22D3 CYGB CEP85 STXBP2 UQCRFS1 ITGBL1 ZNF385A PRR5 NRXN3 RPS6KA2 TTLL12 GGT7 UVRAG GPD1L WDTC1 RPL39L THEM6 FOXO3 COL4A5 RSBN1L TPRN BDH1 VAV3 UQCRH SAA1 SLC9A7 OSBP2 PDLIM1 UQCRC2 RDH13 MAP3K6 ACAT1 HIRIP3 ECSIT CLCN6 CHCHD10 PLAAT3 EHHADH KCNK1 SORT1 MREG PARD6A ARHGEF26 SYNE2 NDUFA6 ABCA3 SLCO4A1 COX4I1 ISOC2 PBXIP1 DDB1 SLC19A1 ABI3BP EPB41L1 LSP1 UQCRC1 CLTB DNPH1 PER1 MGME1 NDUFS6 NATD1 MVK HPCAL4 FRMPD1 GDPD5 GPC4 SLC37A4 GGA2 RGS7BP OLFML1 NDUFS7 LGALSL CPT1A CDKN2C FH MRPL34 CHCHD4 CD24 SDHB ETFDH STARD13 CHKA RIPOR2 KIF23 NINJ1 MBD3 FRY TSPAN6 NNT BHLHE41 AKAP13 MEGF10 RAPGEF3 PRUNE2 COL4A6 EMX2 RENBP EHD4 MAGI3 SMS AIFM1 SBF2 GNPDA1 PDZD2 FHL3 MPP1 AHCYL1 SUSD2 ATPAF1 ABLIM1 ESRRA TMEM204 FAM111A NEDD4L IQSEC3 PCYT2 MID1 PHYH CLUH ARPIN COX5A METRN PROSER2 CKS1B DNAJC12 TRNP1 ATP5F1B DHFR SLC25A5 GK5 TMEM135 COLGALT2 CGNL1 MTSS2 WNT5B STK32B CLDN11 REPS2 MIF4GD RNF150 DYNC1I1 PTPRO LRATD2

Column: 41598_2020_64311_MOESM2_ESM.xlsx-M5_P2-target_id
Caption: differentially expressed in cells at each passage between the two growth conditions (Supplementary Table **S1**)  Supplementary information2
Genes (290): CCDC126 SLC26A2 NNT IGF2 WDTC1 VAMP8 PER1 TNNC1 ATP5F1A ENPP1 COX6A1 VDR TSKU OR51E2 CD24 CITED2 ATP5MC3 COX5B CHCHD10 APOD TMEM139 SUCLG1 KIAA1671 NID1 TSPAN9 SUN2 SUSD2 CHKA APOE SLC25A5 ANGPTL7 BAIAP2L1 ACO1 LMCD1 MYO1C GOT1 PHYH TMEM229B ANXA3 MEX3D ECSIT SMS NEDD9 COL8A2 FRMD3 TMEM64 MREG COX6C ENPP5 REC8 MBD3 SFXN4 TMEM160 NUAK2 PIGH ESRRA SBF2 ITGB4 TMEM11 GUSB MRPL41 PROSER2 SFRP1 IL11RA FAM3C NUDT14 CDK14 CGNL1 MRPL12 KCNK1 AOX1 HOMER1 PLCE1 PPP1R7 TRNP1 SORT1 CNN3 NDUFB5 LSS MID1 ARHGAP40 C3 PTK2B DDB1 TUFT1 MCRIP2 RUBCNL CPVL GK5 COX6B1 COX4I1 CYGB GARRE1 WDFY2 TMEM268 CCND2 RORA HDHD5 EBP DNAJC12 CRIM1 RAPGEF3 ARHGEF26 ABLIM1 P4HA1 MRPS25 CYCS SDHB CD83 SLC37A4 TOMM40L HYAL1 GGA2 SLC46A3 AFG3L2 KIAA1549 ZNF385A SLC22A5 IRAK1 ATP5PO COL4A5 CHEK2 HAGHL WNT7B DAAM2 GNPDA1 SPOCK2 NDUFA5 LARS2 COMTD1 LOC102724023 IDH2 SLC16A1 LRATD2 ANKRD1 PPT1 NANS CEMIP2 EGLN3 CEND1 COQ9 SELENOP PARP1 EHD4 MICAL2 CHCHD4 DNPH1 OLFML2B ISOC2 HMGCL EPHX2 RHOT2 ITM2C FLCN FGF9 DTX4 CDK2 NAPRT CST3 NINJ1 BDH1 TMEM178A LSP1 TCN2 ATP5F1B RPS6KA1 FOXO3 DERA LHFPL6 PDLIM1 ATP5MC1 IQSEC3 CADM1 UQCR10 BHLHE41 ATP5ME SRPX2 SKP2 TMEM168 KRT17 COL8A1 PRUNE2 LAMP3 TSPAN6 UNC13B MRPL15 DNAAF9 MTSS2 ZNF106 GAB1 OPN3 METRNL PSTPIP2 RNF150 EPS8L2 EIF3K FJX1 PTGFRN PBXIP1 SDHD ARHGEF9 SLC25A4 GGT7 CCDC141 PPP1R13L HPCAL4 HIGD2A FOXRED2 NATD1 OGDHL KCNK5 ALPL SAA1 SCNN1A SLC25A13 ATXN10 COLGALT2 ACSL1 NCAPG2 MPC1 NDUFA1 CYC1 LIX1 OLFML1 RGS9 NDUFV1 BCAT2 NEU1 NDUFS7 FAM111A FAHD2B COX7B IQGAP2 CALCOCO2 RDH13 SLC25A10 ULK3 RAP1GAP PRADC1 FBLN7 SNCA ETFDH MOCS1 HAAO TUBA4A GADD45B ICAM1 PDHA1 UVRAG CHRNB1 UCP2 ACAT1 PDPN MYOC GDPD5 ITGB5 SGPL1 ADRB2 EZR STXBP2 PPARGC1B PDZRN4 RPS6KA2 AHCYL1 TMOD1 EHHADH LGALSL ADCY2 GOLGA7 CIMAP3 SLC4A11 TMT1A UQCRC2 CYTL1 ACADS DYNC1I1 APH1A DDI2 PRR5L FN3K AK4 MVK AKAP13 GPNMB TXNDC11 WWC1 FKBP5 GBGT1 GPC4 SNX30

Column: 41598_2020_64311_MOESM2_ESM.xlsx-M5_P3-target_id
Caption: differentially expressed in cells at each passage between the two growth conditions (Supplementary Table **S1**)  Supplementary information2
Genes (217): COX6C AOX1 ALCAM LYPD6 COX5A ANK1 MREG FAM110C OSTM1 COQ2 PPP1R7 TSPAN6 STXBP2 ZP4 PROSER2 MTSS2 SLPI TRNP1 SUCO CALCOCO2 SLC16A1 ACSL1 CNN3 ENPP1 PLEKHH1 GK5 COX7B PDZRN4 OGDH REC8 CADM1 ATPAF1 ZC3H12C SORT1 NNT FOSL2 SLC22A5 COX7C GPC4 TCEAL4 DAAM2 DHCR24 PRUNE2 SRPX2 DNAJC12 PLEKHA1 WWC1 CD83 COL8A2 UVRAG MAP3K6 ITPK1 NIN TMEM178A RNF150 CA14 FGF9 NDUFA5 DTX4 COX5B MAPK4 MICAL2 MID1 RAP1GAP SLC25A5 SERAC1 NID1 COQ9 CRIM1 WDFY2 PLCE1 VGLL3 TPRN LSS C3 SDHD SMS ABCD3 KCNK5 BCAT2 MCRIP2 LHFPL6 ACADM PATJ DNAH8 TMEM135 ANXA3 AHCYL1 EHHADH KATNAL2 PER1 DERA DDB1 IFIT2 PDPN LAMP3 PKP4 FKBP1B ADRB2 SOD2 CGNL1 GCSH LRRC1 SCNN1A BDH1 GOLGA7 MIMS1 TMEM192 MTHFD2L OPN3 SLC4A11 SELENOP ELOVL5 PLEKHG3 SESN1 IRAK1 SLC37A4 AFG3L2 SLC26A2 CLN3 NUAK2 FAM169A FOXO3 TMEM64 FLCN OSBPL3 FOXRED2 EZR NUDT14 MRPL33 TMEM229B ITGB4 PELI1 TNFSF13 CYCS ATP5PO TXNDC11 PXYLP1 SAA1 ARHGEF37 IQGAP2 DENND2D AKAP13 NUPR1 OLFML2B EXOSC10 CLDN1 COMTD1 PDLIM1 VARS2 FH RORA MRPL15 TGFBR1 SFXN4 FRMD3 LARP4 SNCA ARHGAP40 SLC25A13 RPS6KA2 TNNC1 GPNMB DBNDD1 DENND5B OGDHL LYPD6B HOMER1 PIGH CPT1A TMT1A EHD4 GNPDA1 SFRP1 LGALSL SNN GUCY1A2 RPS6KA1 AK4 ZNF385A LRATD2 MAF NDUFB5 ANGPTL7 MVK EGLN3 PRR5L NCAPG2 OLFML1 CPVL TMOD1 SLCO4A1 APOD MYOC VDR APOE ACY1 MOCS1 HAAO PTK2B MTCH2 PISD PTGDS OR51E2 ACAT1 FKBP5 FJX1 CYTL1 KRT17 HYAL1 ETFDH CXCL1 ESRRA WDTC1 CD248 ITM2C ATP5MC3

Column: 41598_2020_64311_MOESM2_ESM.xlsx-M5_P4-target_id
Caption: differentially expressed in cells at each passage between the two growth conditions (Supplementary Table **S1**)  Supplementary information2
Genes (25): MLLT3 MREG EZR FKBP5 ABCA5 SNCA F2R CD83 GUCY1A2 ADRB2 NCK2 FGF9 HOMER1 RAB32 CADM1 SELENOP PLCE1 GPC4 APOD TSPAN6 RAMP2 ANXA3 SULT1A1 AOX1 IFIT2

Column: 41598_2020_64311_MOESM4_ESM.xlsx-Senescence_F99_and_M5-Unnamed_1; 41598_2020_64311_MOESM4_ESM.xlsx-Senescence_F99_and_M5-Unnamed_9; 41598_2020_64311_MOESM4_ESM.xlsx-Senescence_F99_and_M5-Unnamed_16; 41598_2020_64311_MOESM4_ESM.xlsx-Senescence_F99_and_M5-Unnamed_24
Caption: we assessed the expression changes for genes previously associated with cell senescence (Supplementary Table **S3**)  Supplementary information4
Genes (126): EGR1 MAP2K3 CCNB1 CDKN2B ID2 MFAP2 SPARC GREM1 IGFBP7 PTEN TYMS IRF3 TERT DHFR HBP1 COL3A1 RBL1 HRAS IGF2 TP53 TERF2 CD44 ING1 E2F4 MTOR POLR2L CCNE1 CDKN2C E2F1 SERPINB2 ARHGAP18 COL1A1 SPRR1B TBX2 MYC MORC3 ANAPC10 BHLHE40 TGFB1I1 IGFBP5 TAGLN MMP3 CDKN1A MAP2K1 ABL1 CDKN1C CHEK2 MAP2K6 CDK6 TGFB1 BMI1 WNT5A IL1A CDK1 ETS2 MEX3B IRF5 CHEK1 TK1 PLXDC2 ID1 SOD1 E2F3 TIMP3 IGFBP3 SIRT2 PIK3CA PRKCD CCNA1 IGF1R VCAN IRF7 RARA TWIST1 NOX4 PIK3CG IGF1 PAPPA MDK FN1 GLB1 RB1 SERPINE1 CTSF SIRT1 ATM PLAU VIM MXRA5 TP53BP1 IL6 CDK2 NFKB1 CDKN2D LMNB1 CDKN1B CXCL14 AKT1 OLFML2A CCND1 EGFR RBL2 CALR FOS CCNA2 PCNA ETS1 CDK4 CREG1 GADD45A TIMP1 GSK3B E2F5 NREP NBN CDC25C ALDH1A3 CITED2 SOD2 THBS1 MDM2 TBX3 CDKN2A MAPK14 RHOB MMP2

Column: 41598_2020_64311_MOESM11_ESM.xlsx-Antibodies-Final-Target_Protein
Caption: SW software (version 3.1.7; build ID: 1205). Primary antibodies are listed in Supplementary Table **S10**  Supplementary information11
Genes (18): LUM APOD CD44 CLDN11 CDKN1A SLC4A4 CDKN2A MYOC APOE SLC4A11 DCN DNMBP CDK6 CDH2 TMEM204 CDK1 AJAP1 SLC16A1

Column: 41598_2020_64311_MOESM5_ESM.xlsx-F99_-_P0_v_P2_Up-target_id
Caption: expressed at each passage (P0 was the reference), and for each medium (Supplementary Table **S4**)  Supplementary information5
Genes (7): PLA2R1 GPR176 CLCA2 ALPK2 LPCAT2 PKD2 FHL1

Column: 41598_2020_64311_MOESM5_ESM.xlsx-F99_-_P0_v_P3_Up-target_id
Caption: expressed at each passage (P0 was the reference), and for each medium (Supplementary Table **S4**)  Supplementary information5
Genes (346): DDAH1 H4C14 GFPT1 MAFG ATP8B1 NUDT9 FICD NXPE3 PCYT1A IARS1 SAMD3 QSOX1 RAB3GAP1 OSTF1 GNPTAB PRSS3 RANBP9 EREG GPR176 USP53 RMDN3 ZNF528 LPCAT2 TMEM200A RRAS NABP1 EDEM3 CAB39L NRBF2 SERPINE2 ENOX1 RAB11FIP5 HERC4 GTF2H1 PRNP NIPA1 DMPK SH3KBP1 DAP FKBP10 AVEN VCL PLPPR2 CYB5R3 LAMB2 NUDT4B BMPER VEPH1 POFUT2 H2BC12L HABP4 STXBP1 ACSL4 DUSP3 SCN9A ATOSB ALPK2 MTRR GYPC HTR1D BRSK1 MAP1LC3B CAVIN1 SERAC1 HERPUD1 NFKBIZ SRGN C1orf52 ATP10D DDA1 H2BC5 PIK3R3 TFPI CREB3L2 SHC3 SEL1L SLC39A11 JCAD ACTA2 WIPI1 APCDD1L NOMO1 PRKAG2 ZCCHC17 HSPB8 TPM2 P4HB BLCAP GAS6 ZHX3 SLC1A1 SPR DGKA LDAF1 FAS ENTPD7 FTH1 RECK FLNC CLCA2 CPEB1 TALDO1 CLCN3 PLA2R1 LARP6 PHLDA3 CCND2 PALS1 TNFRSF11B TMEM54 PAPSS2 RHOJ PRKACB DSTN MAFK EXT1 SPP1 RAB3A BNIP3 MAP3K3 SAMD4A TANC2 PPP3CA FHL1 SUSD1 H2AC6 SELENOW LOXL2 ACTR3 LTBP2 SETD7 PLCXD2 HECW2 PLOD2 PRSS23 CENPT C11orf68 CPEB2 TPD52L2 FYN ASPHD1 DDR2 SQSTM1 DOCK4 ASPH IDS FKBP14 DYNLT3 SEZ6L2 SIX2 CDC42BPA FAM114A1 ZMAT3 ITGA11 GABARAPL1 GBA1 DPH3 DOCK10 ERCC5 CTIF ZCCHC7 MYADM VGLL3 SARAF H2BC21 CLIC4 SEC22B PLCB4 RRM2B MBOAT7 PKD2 PRRX1 PAM ZEB2 DPP4 TMEM41A PCDH10 ADAMTS6 KLHL21 ADAM23 MAPRE3 LACC1 CALU RBPMS WDR47 BHMT2 PRKCA PLA2G12A GALNT5 SELENOM DNAJB9 CYB561 PCDH9 MAP1A NDUFAF2 TXNRD1 RHOQ ARHGAP22 CCND1 TNFRSF10D MYPN RCAN2 UCHL1 HSF1 CCSER2 CPPED1 ANKLE2 NPAS1 RAB6B MAP1LC3B2 TPR ALDH3A1 ACOT9 CDKN2A LOX CDIN1 NAAA CDC42EP3 PTX3 PRKCH YKT6 HGF NOMO2 EIF5 PRDX1 SIL1 PAWR SLC25A38 BRI3 CDKN2B LRPAP1 NCDN BTBD10 EPG5 ARMCX3 COPZ2 FAM107B ACYP2 SPIRE1 RGS4 CCPG1 TMX4 BDNF G3BP2 MARCKS FAM174A SMURF2 MAP4 COMP SLC9B2 GOLIM4 AAK1 PGPEP1 PLCB1 CDKN1A NFE2L1 LDHA FAM219A FTL PCDHGA4 BMERB1 SIRPA TSPYL2 PTPN14 STC2 GLIPR1 DCUN1D3 SEMA3A BCL10 GADD45A RTN4 SRA1 RAB3B CPZ TARS3 VPS37A TNFRSF12A JUN PALM2AKAP2 NDEL1 RASAL2 MR1 ABAT ARHGAP18 DST CCDC9B CMKLR2 NIPAL3 GRP CHPF PELO RTCA TNPO1 NPTN TAF7 BASP1 NUDT4 SAT1 ARHGAP26 STUB1 CHPT1 AMPD3 ATP6V0A1 SERPINE1 EDA2R MFSD1 ANXA1 ATP6V1G1 GLIPR2 REEP5 CYLD GNAQ GNAI1 BPGM WWC3 PIEZO2 RSU1 ALDOA RUSC2 MCOLN2 DAAM1 SRXN1 KANK1 ARL6IP5 DAPK3 RRAS2 DAGLB CD44 TPRG1L MRC2 P3H2 C11orf24 ISCU CLIP1 TANGO2 TLR4 EOLA2 ACTN1 PEA15 PDE5A PPME1 SCPEP1 RNLS NEK7 PDCD1LG2 HEBP1
